Paper: PMC11090472
Source: Rummagene, which extracts columns of genes from supplementary tables. Genes are given as human symbols even where the study used another organism, and not in the table's order.

Column: v319.xml-Table_1-Ion_channel
Genes (8): ANO1, P2RX4, P2RX7, P2RY2, STIM1, TRPA1, TRPV1, TRPV4
